Source: Rummagene, which extracts columns of genes from supplementary tables. Genes are given as human symbols even where the study used another organism, and not in the table's order.

Genes (118): ABHD14B, ADAMTS15, ADAMTSL4, ANGPT1, ANGPTL2, AP3S2, APP, ARL2BP, BDNF, BID, BIN2, BMP6, C1QA, C3, CA13, CASP2, CASP3, CASP8, CCL11, CCL13, CCL17, CCL26, CCL5, CD226, CD40LG, CD69, CD84, CDKN2D, CEP152, CEP170, CES3, CHMP1A, CLIP2, CNPY4, CRACR2A, CXCL1, CXCL3, CXCL5, CXCL6, DBNL, DCTN2, DGKA, DLG4, DNAJA2, DNAJB6, DOK2, DRAXIN, DRG2, EDAR, EGF, ENO2, ENOX2, ERBIN, EREG, FKBP14, FKBP1B, FN1, FRZB, GIPC3, GIT1, GMPR2, GOPC, GP5, GP6, GTPBP2, GYS1, HEPH, HS6ST1, IFNLR1, IQGAP2, IST1, LTA4H, MAP2K6, MAP3K5, MAPKAPK2, MAX, MZT1, NAA10, NFATC1, NT5C3A, PDGFA, PDLIM7, PEAR1, PF4, PHACTR2, PLSCR3, PLXNB3, PPBP, PPIF, PRKG1, RAB27B, RAB6A, RABEP1, RBPMS2, RGS10, SCRN1, SDC4, SELP, SEPTIN9, SERPINA5, SKAP1, SMAD1, SNAP23, SRC, STAM, STX8, TACC3, TBC1D23, TBC1D5, TIPE2, TMEM106A, TREML1, USP8, VAMP8, VAV3, VPS37A, VPS4B, VSIR
Column: 10020_2023_610_MOESM1_ESM.docx-0-Assay
Caption: unique biomarkers were identified following the removal of duplicates. After a Boruta feature reduction, **1**  Additional file 1. Table S1. Classification Accuracy (Random Forest) and ROC Area-Under-the-Curve Analyses. Table S2. Expression of the Top 9 Proteins in Specific Cohorts. Table S3. Function of the Top 9 Proteins. Table S4. Expression NLP Categories by Organ System for the Top 119 Proteins. Table S5. Expression NLP Categories by Cell Type for the Top 119 Proteins. Fig. S1. Recursive Feature Selection of 119 Protein Results after 10000 Runs

Genes (9): AP3S2, CRACR2A, CXCL3, CXCL5, EDAR, FRZB, LTA4H, MAX, PDLIM7
Column: 10020_2023_610_MOESM1_ESM.docx-1-Protein; 10020_2023_610_MOESM1_ESM.docx-2-Assay

Paper: PMC9942653
